Paper: PMC8835766
Source: Rummagene, which extracts columns of genes from supplementary tables. Genes are given as human symbols even where the study used another organism, and not in the table's order.

Column: ijms-23-01697.nxml--Genes
Genes (23): ALDH18A1, AP5Z1, ARL6IP1, ATL1, B4GALNT1, CAPN1, DDHD1, ERLIN2, FARS2, GBA2, KIF5A, NIPA1, PNPLA6, REEP1, RTN2, SELENOI, SLC33A1, SPART, SPG11, SPG7, TFG, UBAP1, UCHL1

Column: ijms-23-01697.nxml--Proteins
Genes (5): AMPD2, KIF5A, L1CAM, NIPA1, PLP1

Column: ijms-23-01697.nxml--SPG_Forms
Genes (6): AMPD2, KIF5A, L1CAM, NIPA1, PLP1, SPG7
